Paper: PMC9558649 (part 1 of 2)
Source: Rummagene, which extracts columns of genes from supplementary tables. Genes are given as human symbols even where the study used another organism, and not in the table's order.

Column: main.nxml--Ensemble_gene_id
Caption: Complex I were significantly down-regulated in SARS-CoV-2 infected cells, including NDUFAB1, NDUFS7 and NDUFS8 (**Table 2**)  The most regulated genes following SARS-CoV-2 infection by functional category:Differentially regulated genes at 2 hourspost-infection with SARS-CoV-2.Definitions: Ensemble gene id: Unique Gene ID provided by Ensembl, Gene Symbol: Unique gene symbol, Function: Gene function described within the context apoptosis, ETC Complex I, and Bioenergetics and ATP synthesis, Log2Fold Change: Differentially regulated gene log2 fold change, p.adjust: Benjamini & Hochberg corrected p-valueBCL2L11 (BIM)CCAR2PPP1R13BGSK3BYWHAGTP53BP2WDR35ATF2NDUFAB1NDUFS7NDUFS8PDHBATP5F1bATP5BMCCC2PDP2PDPR
Genes (17): ATF2, NDUFS8, PDHB, YWHAG, PPP1R13B, BCL2L11, ATP5PB, MCCC2, NDUFS7, ATP5F1B, NDUFAB1, PDPR, TP53BP2, PDP2, WDR35, GSK3B, CCAR2

Column: main.nxml--Gene_symbol
Genes (15): NDUFS8, PDHB, GSK3B, NDUFAB1, PPP1R13B, WDR35, TP53BP2, ATP5F1B, PDPR, PDP2, MCCC2, NDUFS7, CCAR2, ATF2, YWHAG

Column: mmc1.xlsx-1h_infect_v_1h_mock_SIG-ensembl_gene_id
Caption: Data | Supplemental File 1Lists of differentially regulated genes at each time-point (1–12 h infected vs control)
Genes (1337): LMO7, CITED2, RPS10, XRCC2, SRP14, TEP1, PISD, RPL5, MCM7, PRELID1, CCDC150, TM4SF1, EZH2, ATXN2L, TSPAN3, PAQR4, ACAA2, VDAC3, CHERP, RPL18A, RPL4, AACS, DMTF1, NSA2, IGFBP3, ZNF530, ZCCHC2, NAP1L1, NUP50, ZNF696, SREK1, SNX17, LTO1, COL18A1, SELENOT, CDKN3, SMS, MEGF6, MMADHC, PSMB6, E2F7, FAM120C, KRT15, CHCHD2, SPG7, PLEKHH2, MNMIP1, USP53, MDM4, ZC3H11A, GOLPH3, NEDD4, ZFC3H1, SELENOW, MRPL3, SLC12A7, NNMT, KIAA1217, FBN1, PGRMC1, TMBIM6, POLE, ARID3B, RASAL2, CDK11A, GTF2E2, MPP3, SEC61B, TPCN1, FANCG, PDHA1, TEPSIN, UNKL, MAP3K14, CCDC93, E2F8, NMD3, FUS, NAA25, TAF1C, INTS2, MOK, COL27A1, MCTS1, RPL8, RCC2, GYG1, ZNF736, CSTF3, SPTBN1, LTB4R, USP6, DAGLB, NR2F2, AP3B2, RPS27A, SECISBP2, MRPS22, NOM1, GOLGA8A, NDUFS5, SPA17, PRRC2C, MYCN, MIGA2, GAMT, IKZF4, THBS3, ZNF397, S100PBP, NME1-NME2, REC8, CD59, BPTF, TSPAN17, GAK, TMEM147, S100A16, COMMD6, PRSS53, ATG14, DDX11, PAN3, RPL26, TICRR, MUC1, CREBZF, RPS20, ZNF623, EIPR1, ARPC5, CST6, RPL36A, NADK, DOK3, POU2F1, RPL3, ARPC3, KDELR2, UCHL5, DNMBP, REV3L, FASTKD4, TUT1, EIF2S1, MYL12A, PHF13, NOXA1, LYZ, LAPTM4B, DCPH1, ZNF7, ULK1, IPO13, PAXIP1, ALDH1A3, RBM5, FERMT3, PPAN, HSP90AA1, TMCO1, EIF3E, TAPT1, NIT2, PDE8A, LETMD1, SHISA9, LRCH3, RPL22L1, POLR2A, NF2, KCP, PAN2, NPC1, KANSL3, ARID1A, SNX16, SPATC1L, JRK, RPL17-C18orf32, PSMA3, NAXE, MED23, PARL, LARP1, ZNF608, CMSS1, MRPS23, ZDHHC17, RBM28, HNRNPH1, CLK4, TSPAN13, GSDMB, NUMA1, BZW1, CLDN15, BTF3, SAT1, NQO1, PRPF3, CCNG1, CSRNP1, CENPT, LONRF2, EPCAM, ZNF234, CPT1B, UTP20, ANO9, BTAF1, EEIG1, UQCRFS1, TJAP1, SH2B1, UPF1, DHFR, CHD2, KDM5C, RAP1GAP, UBN2, CEP95, ZNF445, VRK1, PHRF1, NAT9, IDH2, MKI67, UBC, H2BC21, CCNT2, ERMAP, PFKFB3, SYNE1, SZRD1, PHB1, PLEKHA2, KLHL29, CCDC57, ROCK2, GGA3, HSF4, ILF2, ITM2A, URGCP, AGAP6, IGHMBP2, SZT2, WDR62, SMC4, LUC7L, CCNA2, EIF3L, AKAP9, TSEN54, SNX3, RTRAF, LTAP1, KANSL1, KRTAP2-3, RPL36AL, COL12A1, TRIO, MAPK8IP3, NME1, PLEKHH1, LAMA5, H1-2, PHF12, IL18, SLC26A6, ZCCHC14, RSKR, CELF1, ATP5PB, HIGD1A, PSMD4, PSMC6, TRIM16, NEDD4L, WASHC4, RPL39L, PLEKHA7, RHPN1, PRDX6, PMAIP1, ASIC3, GHITM, PSMA4, GCN1, RRBP1, GON4L, AIMP1, MAPK13, ANKMY1, PSMA2, ZNF417, PRDM10, SPEN, GIGYF1, NGRN, IFT172, EIF3H, CBLB, ZSCAN9, ARFGAP1, VBP1, TMA16, AHNAK2, ORC6, SETD5, ZSWIM6, FCHSD1, ZGRF1, SETD1B, TMEM14B, CALML4, TRIM66, PDCD11, THAP4, NDUFB5, EXOC3, NSL1, MDN1, CLCF1, NFKBIE, UBE2C, ZNF182, CDK2AP1, GPAT3, DYNC1I2, TUBB2A, COPZ1, RPL31, ZNF335, VIPR1, KDM3A, FKBP4, NOP2, LAMB3, FAM156B, OASL, TOGARAM1, SASS6, ZNF45, FAM193A, ARL6IP1, CD276, GPR75, CACNB1, ATPAF1, LCAT, TAF7, GPATCH2L, MRFAP1, TENT4A, CASP2, TTLL3, ZNF395, SUPT6H, ZDHHC8, GCSH, IL18BP, DGKD, PRDM15, MAD2L1, NUP214, ZSCAN20, RSL24D1, MFNG, KHDC4, PAQR6, SRSF11, KATNIP, NPAS2, DOCK6, TMED10, BRD1, PPA1, ACTR3, HSBP1, APTX, ACSF3, FHL2, MYO18A, CACYBP, EDC4, CLCN6, MTUS1, SYNGR2, PPRC1, MRPS16, LUC7L3, HSPA8, AMOTL2, PIR, RIPOR3, METTL9, S100A10, CLNS1A, HSPG2, ZFP62, AOC3, XBP1, CFAP44, POC1A, MAT2A, PABPC1L, CCDC85B, POMP, PRDM4, VKORC1, ZC3H18, MTR, S100A6, AFDN, KMT5C, SOX9, RPS6, ATP5MC3, PTTG1IP, B2M, PSMB1, SNAPC4, EBNA1BP2, CCT2, TMEM167B, SEC11A, ZNF839, RPL6, CLUH, UBE2S, TRIM41, CEP164, GLCCI1, TYK2, CCDC157, GRM5, ERRFI1, PLAGL2, MED19, CEP72, C3orf62, HCFC1, PDPR, TMEM14C, H3-3B, SIRT7, OGA, GRIPAP1, SACK1D, DUSP1, PRDX1, IFIT5, TAOK2, SMC1A, CEP170B, DNASE1L2, ANKRD11, RPL34, RNF11, FAM219B, MPC1, PHF8, SYCP2, MYL12B, TNRC6A, TPI1, RBM25, C2CD3, SRRM1, TCP11L2, EGR1, RNF7, MGA, AK2, STRAP, NCMAP, TPR, RPL41, DBNDD1, MARCHF6, TBC1D8, BRD8, IER3IP1, TOP3A, MZF1, POLR1A, ZNF783, ARFIP1, NAV2, IFI27, ZNF331, DARS1, MUC5AC, RUVBL1, RPL22, CCAR2, NBEAL2, DKK1, IFIT2, EIF3M, STMN1, ZNF75A, ZC3H13, GLI4, CHTF18, HECTD4, VPS13A, CREM, MAFK, CXCL8, MSL1, BOK, E4F1, ADAMTS15, EIF3K, CDK10, ITGB4, PBK, DENND4B, MTCL1, LIF, RHOF, COPS2, TRIM52, ATP5F1E, TTLL4, UCHL3, ADSL, ZBTB11, SSH1, ANXA3, LRRC37A2, CYSTM1, YLPM1, LY6E, HSPE1, CEP250, RAB32, RFX7, ATP5IF1, PGK1, BLVRA, SRGAP1, OPHN1, SMG1, MINPP1, RAD9A, AGPAT1, CCT4, AP5Z1, ACBD6, RPS8, EIF3I, TXN, DUSP5, TMED9, NOL8, POLR2L, EEF1B2, GTSE1, PDIK1L, BIRC5, WNT7B, RPS17, DENND3, KNSTRN, AREG, PAICS, GNAS, GRSF1, CAV1, AHSA1, SELENOF, ACTG1, GRB7, HMGXB4, THRAP3, CCDC9B, METAP2, HSDL1, SUCLG1, YBX1, ARF4, DIS3L2, CRY2, FOXK1, SDHC, GPR160, YWHAQ, SFPQ, SUN1, FAM229A, DYNC1LI2, OTUD3, RANBP2, CARD10, YWHAZ, KMT2E, CTSZ, STMP1, IFIT1, ERGIC1, MEOX2, GNAI3, PHLDA2, ALS2CL, NDUFA5, HUWE1, HMMR, MNS1, CDK5RAP3, PRKCI, PDZD11, TOP3B, PDE7A, TXNDC5, PIGT, ARID2, CDAN1, CYP1A1, BMF, ATP5F1B, TMEM45A, HMGB1, UBA52, ZNF419, TPRA1, ATM, MED12, DAP, FNIP1, RAI1, UBAP2L, TALDO1, PEA15, TTC14, ZNF212, ARHGAP32, NPIPB5, FASTKD3, ATOX1, ANKZF1, SF3B5, MTSS2, FHDC1, CDK11B, GPSM2, MDH1, PLXNB2, PNN, EPG5, RPL7, RIN1, VDAC2, VOPP1, KLHL17, RPL23, SF3B6, IDUA, RPL35A, IRGQ, EPS8L2, ASH1L, CACNG8, STAT2, CETN3, RPL15, MYOF, BRF1, PRPF8, NFRKB, DHX38, CLASRP, PGAM1, ZKSCAN4, PHKA2, WDR33, SUPT5H, PCCB, MAFG, SLC25A39, CAPNS1, CKS1B, STARD13, PDCD10, CUL7, TSC1, TMEM59, PASK, ATP9B, HAS3, RAN, SOWAHC, PLCG1, BLVRB, KLK6, PSMB5, USP37, NISCH, MICALL2, GVQW3, AHDC1, DZIP1L, ARHGEF17, NDUFC1, HOXB3, DHX57, KRIT1, SKP1, DAPK3, TFPI2, TRAPPC14, ZNF587, SQOR, C21orf58, UBE2N, CEP85, CHD8, DOCK5, NDOR1, CCDC66, CLDN7, POU5F1, AHNAK, ZFP36L2, CHMP2B, PSMD13, ZSCAN29, HTATIP2, DRC4, DNTTIP2, LYPD1, GOLGB1, RNF207, SLC38A6, PDIA6, RECQL4, TXNL1, SETD2, GNG5, EIF1AX, NPM1, FRAS1, SART3, UHRF2, RPLP2, TRAK1, NAB2, MCUB, KHDRBS3, CEACAM19, RIGI, SPTBN5, RICTOR, SNRNP200, NUDT1, CKLF, GALK2, LSM5, CREB5, CD109, SF1, MRPL19, CLK3, SS18L1, CYB5B, FLNB, SLC2A11, ZKSCAN8, GABRE, BICRA, PNPLA3, TRMT10C, RERE, BUD13, FRMD8, DCUN1D2, PRELID3B, NDUFA9, SLC20A1, FUNDC2, ZDHHC11, RPS4X, GAD1, CFAP251, SLC19A2, DDX17, TSPAN6, STRBP, AGRN, PJA1, KMT2C, SNRPG, UBE4B, HTRA4, NUP37, TAF5L, SDHD, UQCRH, ANKRD10, WDR20, G6PC3, AOC2, GBF1, TXLNA, IGF1R, GJB1, UBAP2, UBE2D3, FOSB, PSMA6, SYVN1, DYNLT3, UBTD1, DOT1L, PCNT, GTPBP2, FAM227A, LITAF, FBXL15, PLA2G6, ZC3H4, SETD1A, TMEM50A, CROCC, CRYZ, IST1, STARD3NL, ZNF48, FAM220A, GBP3, RNF111, BBS7, CLIP1, CELSR3, GDE1, MLF1, NPHP3, MRPL39, PTGES3, COX7A2L, GLO1, MIDEAS, CHMP4B, EIF4G1, AKAP13, SGSM2, SVIL, SNRPD1, CIT, HNRNPC, RAP1B, FANCD2, TGM1, RPL27, MAP2K7, RPS13, MYLK2, MTMR11, FNTA, MRPL47, PLXNA3, LZTR1, GTF3C1, TLN1, NASP, PRKAR2A, TEC, STC2, DUT, UBE2D2, ZNF276, SUB1, MYL6, CCT5, SERP1, MGST1, PLEKHA6, KHNYN, MST1R, MC1R, SRP9, TRAPPC10, RSRP1, EID1, AKAP17A, ANXA4, NSD2, TPT1, MINK1, TFCP2L1, SULT1A1, COMMD10, FN1, CUL9, SSBP1, ANXA2, BOD1L1, CNOT7, ZFP36L1, CLK1, GPX1, BCKDK, BTG1, SRCAP, NCOA5, PSMB7, ATP2A2, PIEZO1, CMPK1, DYNC1H1, MSS51, RPS12, ZCCHC8, CAPRIN2, TAF1, UBE2T, PTPMT1, ZNF621, SELENOO, AKAP10, BPNT1, AGAP9, FANCA, CDK19, COL4A3, CDC42, DNMT1, PRPF38B, RAB2A, POGZ, LAMB2, VEGFA, BCOR, ANKMY2, OAZ1, FOXE1, TUBD1, DNAJA1, SLC25A11, SESN1, TCERG1, RPS3A, LENG8, KMT2D, RPL39, PALM3, NR5A2, PRR14L, SETDB1, SMG9, INTS7, ATXN2, TMEM106C, INO80D, SERPINB1, IGF2R, EEF1A1, NUP205, SLC30A1, SEMA4C, RHOB, HGS, CENATAC, RBM15, ABCD3, LRIG3, CNIH4, NEB, BNIP3, RAPGEFL1, NDUFC2, LAMA3, CD81, SLC6A6, STK17A, MED15, CALM2, PLK2, DRAM2, DOC2A, H2BC5, EWSR1, ZNF823, FAM193B, CHCHD3, PRDX4, BRD3, SEMA4B, LACTB2, ZNF181, ANKHD1, FA2H, PARP6, SLC25A46, CYTH1, SCML1, NINL, COX5A, ZBTB40, POLR3A, RPS2, MYH9, RNF34, NLRP2, DGCR8, ZC3H7A, RPS15A, ZNF814, NPTX1, VSIR, ATP5F1C, H3-3A, TCOF1, TELO2, MYSM1, STK11IP, SRRM2, POT1, DCAF13, YJEFN3, CREBBP, CYCS, MYH14, GOLGA3, COX7C, CTC1, BRD4, GLYR1, MAP1B, R3HDM2, RBM6, UBE2E1, GEN1, CTSB, RPA3, SIN3A, USP42, CDC42EP1, AMH, MRPL1, ENOSF1, LPAR1, PARP14, RTCB, ADK, OGT, TMEM259, KIF22, FYTTD1, PAPOLG, LRCH4, NFX1, CAD, FDX1, GNB2, ARHGEF26, GOLGA8B, SNX4, EMSY, C6orf141, BIRC6, SRSF4, ARL6IP5, CFAP54, VCAN, PCMT1, OLA1, NDUFA1, AHRR, RAB8B, SLC25A37, RBM19, MGST3, MOGAT1, TCF25, ANP32A, BRD9, GFOD1, PCLAF, CHPF, CRKL, MYBBP1A, ING5, MAPRE1, MBD1, BCL2L1, SPP1, CSNK1E, LSG1, RASAL1, SPPL2B, TMED5, WDR6, APRT, RAB11A, SLC25A20, WDR90, CASP8AP2, WDR27, HIP1R, NUP160, FNBP4, EME2, TMC5, ADGRF4, KPNA2, AP1G2, UBE2O, NPIPB13, SFI1, IFT122, L3MBTL1, F5, NFAT5, SCAF4, SIM2, NPIPB4, ESPL1, PCF11, FLVCR1, DIDO1, PRDM2, FLCN, SEC24B, SBNO2, PHLDB1, RND3, MPLKIP, ATOSA, ZNF746, SOD1, NDUFAF3, HKDC1, UBR4, ADGRF1, YKT6, CENPW, RPRD1B, MIA3, THOC3, PIF1, CCDC142, BAG2, TMED3, PPP2CA, ATP5PO, ARVCF, SMARCC2, ILF3, MAP3K9, ATAD5, ZNF700, UFC1, ERBB2, EEF1G, TMEM54, ERH, DNHD1, TNFRSF11A, SCP2, ASXL1, CHD1, ZNF300, PSME4, MARF1, MRNIP, RPS23, GPR157, ETFA, RAP2B, QRICH1, EIF2S2, SNRNP70, ZBED5, SLC25A5, PNISR, SPINK1, EP300, RPLP0, CSK, CAPN8, ANXA1, IKBKB, CDH1, TSC2, CPSF1, PTP4A2, SNRPD3, ABCC3, BAIAP2L2, IRAK2, RNF213, ZBTB39, NFATC2IP, ZBED8L, RPS19, SPRY4, SEC16A, TUBGCP6, ATF3, CLCN5, CSAD, PFAS, NPIPB15, ACIN1, LTB4R2, MRPL14, CCNL2, CCN1, CEP350, SCCPDH, LDHB, PARPBP, PLD2, NABP2, ATP13A1, DMPK, SNRNP27, DNAJB1, RNF139, P2RY11, CKS2, HR, PLRG1, RAB7A, TSPAN8, RTEL1, PLXNB3, TRAM1, KDM6B, COL7A1, CETN2, GCKR, CAPZA2, EVPL, REXO1, CLIP4, USP21, NKTR, ZNF236, PPP2R5B, YJU2B, CRAMP1, AGPAT5, SMURF1, JPT1, USP11, LRIG2, SAFB, PROSER3, IQGAP3, SACK1G, FGD4, CCNF, PSMA1, AKAP1, PILRB, DNAH1, CEP192, GPATCH8, BAZ2B, IQCC, EP400, CEP152, ZMYM2, KIAA1671, REV1, ANAPC2, POLG, SSR2, COPS8, PRIM2, PLXNB1, ZNF592, EIF4ENIF1, HINFP, RACK1, ZNF202, ACAP3, LRR1, ANKFY1, STEAP1, NT5DC2, EIF4EBP1, RBM3, SFSWAP, CHCHD6, HJURP, PCNX3, USP19, ABCD4, PSMB2, ZNF532, LARP4B, LSM3, ABCA2, PPIA, CNN3, PKD1, SBDS, ANKRD36, KIF18B, PIDD1, TMED2, ANKLE2, CCNL1, TPD52L2, WSB2, PRPS1, PLGRKT, GSTO1, ZNF774, TWF1, ANKRD12, TNPO2, JAG1, RAC1, C3, CHMP5, NPC1L1, VPS9D1, URB1, RUNX1, MAU2, SPCS1, CRYBG2, MAN2C1, RPLP1, ZNF526, RPL28, ZXDC, KNTC1, MED13, IFITM3

Column: mmc1.xlsx-1h_infect_v_1h_mock_SIG-hgnc_symbol
Caption: Data | Supplemental File 1Lists of differentially regulated genes at each time-point (1–12 h infected vs control)
Genes (1352): ZNF212, YJU2B, RPL36A, RAN, MARCHF6, CLDN15, USP19, RPL17-C18orf32, FAM219B, SAFB, PLEKHA2, RSRP1, SLC25A20, STK17A, RPL18A, PAICS, ZFP36L1, DNMT1, TMEM147, WDR20, POU2F1, SEC11A, RPS23, TMEM106C, RPS6, LRCH3, TAOK2, MRNIP, FA2H, CROCC, MAFG, GTPBP2, TFCP2L1, KMT2D, ASIC3, RBM28, PLXNB3, MEGF6, LAMA3, BZW1, SSR2, LIF, CAPZA2, PARP6, CYCS, TGM1, CREM, ACTG1, TTC14, TMBIM6, FNTA, BAIAP2L2, CALM2, UTP20, SPTBN1, BCKDK, CLCN5, CNN3, F5, AP3B2, CEP170B, TM4SF1, CHD2, AFDN, NDUFC1, RAB7A, ZNF276, TOP3B, ZNF608, SIRT7, GEN1, CAPN8, ADGRF1, TNPO2, ULK1, OPHN1, MYSM1, AGAP9, NFRKB, ZNF587, CCNL1, DYNLT3, PEA15, PSMB6, CSAD, LARP1, SH2B1, CCNT2, SPP1, SULT1A1, SZRD1, ANKRD11, ZBED5, SASS6, GJB1, EP400, NDUFB5, GNAI3, P2RY11, NUP205, EXOC3, ZNF526, NDUFA1, ZNF335, TMA16, PSMB5, CLASRP, E2F7, MSL1, H2BC21, SNRPD3, PRR14L, SF3B5, ITM2A, RPL31, PSMD13, ZC3H13, ENOSF1, TMEM14C, PRPF8, SNRPG, TRIO, KLK6, NUP160, LDHB, CCT4, LRIG2, URB1, TRAK1, MAP3K9, UCHL5, ZNF696, LTO1, CLUH, TOGARAM1, UFC1, SLC25A5, TMEM167B, SLC25A39, SMS, BRF1, AGPAT1, EIF4EBP1, CETN3, ARID3B, UBE2T, PKD1, RPL41, MC1R, DUSP5, NME1-NME2, SZT2, SF1, PRDM4, MINPP1, AKAP17A, SELENOO, RHOB, ATP5F1E, COL4A3, TTLL4, REV3L, GPX1, DHFR, PRDX1, TMEM259, RPA3, PTP4A2, ERGIC1, ZDHHC17, RPLP0, PSMD4, CEP164, RAPGEFL1, MIA3, OGA, UBE2D3, LUC7L3, PRDM15, ETFA, LZTR1, MRPL47, PRDX4, CRAMP1, PTTG1IP, STMP1, ZNF592, NUP50, ALS2CL, HIP1R, MAPRE1, CBLB, GSDMB, LAMB3, MLF1, PDE8A, ZNF700, RBM15, DYNC1I2, SEMA4C, CREB5, MPLKIP, GON4L, GAMT, RTRAF, ATXN2, TSPAN17, ZNF397, PASK, IDUA, HCFC1, MYL12B, INO80D, TMC5, SOWAHC, SNX17, ZGRF1, PROSER3, SYNGR2, PIF1, RPS19, TRMT10C, DDX11, DDX17, ATXN2L, GSTO1, DRC4, RPL23, MDN1, ASXL1, PAXIP1, CSRNP1, PCMT1, BPTF, LARP4B, RUNX1, CTC1, PSMB1, GHITM, RACK1, KMT5C, ZNF746, PHF8, IFITM3, IDH2, SECISBP2, ATF3, POLE, RTEL1, MMADHC, RPS12, PCNX3, RNF207, NCMAP, COL7A1, FBXL15, NFATC2IP, HSDL1, SERP1, H3-3B, SPA17, DUT, CELSR3, RPS13, DDX39B, AREG, AGAP6, CYSTM1, NDUFA5, PRRC2C, TAF1C, ASH1L, PIGT, FAM193B, TSPAN13, ZNF774, DAPK3, AK2, SVIL, GPSM2, TMED5, IQCC, GCN1, ZBED8L, USP37, PLCG1, EEF1B2, AP5Z1, DHX57, SLC38A6, PAXBP1, DZIP1L, TPCN1, PLXNA3, TUBGCP6, MRPS16, ZNF783, SACK1D, CDK11A, RPL22, S100A16, TMED10, S100PBP, GBP3, BNIP3, ZNF419, CSNK1E, KIAA1671, IGF1R, IL18, TPI1, NPIPB4, HR, NT5DC2, CMPK1, TOP3A, SDHC, ARL6IP1, CDK5RAP3, TCF25, PIEZO1, CEACAM19, UBR4, GCKR, BMF, DCPH1, POLG, VBP1, SLC25A11, EIPR1, CLK2, CPSF1, CCT2, ANXA1, KHDRBS3, H3-3A, CLCF1, MED13, GTSE1, MYOF, HSPA8, ATAD5, REV1, ZDHHC11, VRK1, PLEKHA7, CARD10, RPL26, TSC1, SF3B6, UBE2O, RPL6, MARF1, NDUFS5, TXN, KRTAP2-3, YBX1, BTAF1, XBP1, PILRB, METTL9, PMAIP1, PHKA2, REC8, SNX16, BTF3, EWSR1, EBNA1BP2, SPPL2B, ANKRD10, ZFC3H1, ZNF75A, ANXA4, BRD1, SRRM2, H2AC18, CHMP4B, RHOF, RAC1, C3, HOXB3, KDM3A, HMGB1, IFIT2, AHNAK2, VPS9D1, MGA, ZNF814, NISCH, BICRA, SNRNP70, PBK, KCP, IGHMBP2, CUL9, BRD3, HAS3, TAPT1, UBE2C, NSA2, LUC7L, GLYR1, HTRA4, JAG1, BPNT1, LSM3, IER3IP1, SEMA4B, TUBB2A, MAFK, NDUFA9, CDK11B, PTPMT1, MRPS23, SETD1A, ZCCHC2, UNKL, HJURP, TXLNA, SBNO2, CDC42EP1, TAF5L, KDM6B, PCLAF, RNF213, CEP85, SLC25A46, GABBR1, EIF3E, H1-2, FNBP4, RPL34, IGFBP3, INTS7, SIM2, RAB2A, TSEN54, VCAN, RAI1, FAM193A, CRYBG2, RANBP2, FAM220A, ILF3, NF2, GPR160, KPNA2, OAZ1, SUN1, RPL7, CHERP, SELENOW, CCDC150, TPR, SLC25A37, EIF3I, CFAP54, SOD1, AGRN, RBM3, POU5F1, SPINK1, MT-CO2, EZH2, CHCHD2, CXCL8, GTF3C1, NQO1, WNT7B, MFNG, CYTH1, TMEM14B, R3HDM2, PPAN, AIMP1, ZFP62, MAU2, RPL5, SCP2, GBF1, NEB, NUP37, PRELID3B, GOLGA8B, MTUS1, CFAP251, CD276, YLPM1, TCOF1, GNAS, TSC2, TTLL3, PNPLA3, SCAF4, NABP2, NCOA5, HINFP, HIGD1A, HUWE1, THBS3, RNF11, ABCD4, CDK10, CHPF, KDELR2, MYL6, ATP2A2, ZNF182, PDPR, MCM7, CHD8, COPZ1, EPS8L2, NPC1L1, UBA52, ALDH1A3, DHX38, EEIG1, BRD2, PSMA3, ESPL1, HMMR, MT-ND2, FLCN, GNG5, ANXA3, ARL6IP5, BRD9, MRPL19, NPIPB15, TMED2, KIAA1217, STARD3NL, SLC20A1, RPS18, SPEN, TEP1, NIT2, DNAJA1, LSM5, PLK2, ABCA2, SPRY4, LRR1, SYCP2, MED23, DNAH1, TNFRSF11A, PSMA6, KANSL3, MAP1B, LENG8, CETN2, EIF2S2, TPT1, SNRNP200, ZC3H11A, HSPG2, ARF4, CFAP44, ZBTB39, FANCG, SFI1, LRRC37A2, TRAPPC14, RAP1B, AMH, ZC3H18, C3orf62, TMED9, ORC6, MRFAP1, RNF111, DCAF13, UQCRFS1, TRIM52, POT1, EIF1AX, MED12, MRPL14, EME2, CEP72, NADK, PNISR, PFAS, ZNF839, TRIM66, TRIM41, PDIK1L, KMT2E, YWHAQ, FCHSD1, PAQR4, HNRNPH1, HSF4, EIF3L, BCOR, MPC1, NNMT, ATPAF1, PRPF3, SIN3A, STAT2, ZDHHC8, VOPP1, SQOR, MAPK13, SKP1, CAV1, CLNS1A, SNRPD1, TFPI2, PIDD1, NFKBIE, RPS4X, CASP8AP2, LY6E, SETD5, ANAPC2, CLIC1, GAD1, DIS3L2, SELENOT, LTB4R2, CKS2, NEDD4, MTMR11, CCT5, FUS, RPL35A, ZSCAN20, PLEKHA6, PRDM2, NPIPB13, PISD, GOLGA3, UBE2D2, HKDC1, NFAT5, LCAT, SNX3, PHB1, FAM227A, MYH9, SCML1, ERMAP, ZNF7, MINK1, RPL27, LTB4R, DOC2A, VDAC2, BAG2, KNTC1, AKAP13, IFI27, RBM19, MAP3K14, GLI4, POMP, DOK3, APRT, DENND4B, PSMB7, L3MBTL1, DRAM2, FERMT3, VIPR1, TUBD1, CCNG1, XRCC2, AACS, EPCAM, AP1G2, FANCA, EVPL, MBD1, MAP2K7, ZCCHC8, PARPBP, PHLDA2, EIF3H, ZC3H4, GPR157, TMEM54, LYPD1, EPG5, TWF1, ANKFY1, DENND3, ZBTB40, GPAT3, S100A10, TEC, SREK1, SLC19A2, FOXE1, NR5A2, PAN3, EIF4G1, ZNF532, BLVRB, SPCS1, CTSB, TICRR, ANXA2, NUMA1, JPT1, OTUD3, MST1R, MCUB, AHSA1, GGA3, SNAPC4, RAP2B, NFX1, NOP2, ZNF331, RBM6, MTSS2, DYNC1LI2, ACAA2, PHLDB1, MED15, TAF1, NLRP2, FKBP4, NSL1, PHRF1, RAD9A, CACYBP, ANKHD1, POLR3A, GALK2, TRAPPC10, ATP5PO, PSMC6, C6orf141, NDOR1, BAZ2B, BCL2L1, NDUFAF3, ROCK2, SMURF1, PSMA2, RPS15A, PSME4, ARPC3, SYVN1, MED19, KLHL29, NME1, CAPNS1, BLVRA, IRGQ, LAMB2, WDR27, PJA1, FLVCR1, GPR75, POLR2A, ZSWIM6, ZNF181, RFX7, ABCD3, SLC30A1, ZNF823, ATG14, FBN1, PDCD11, UBTD1, AHRR, STRAP, B2M, TPD52L2, E2F8, ZNF45, CTSZ, ING5, FANCD2, ZSCAN29, CD81, TMEM50A, GPATCH2L, WDR33, PLD2, EEF1A1, FYTTD1, DOCK5, KMT2C, HSP90AA1, TXNL1, SERPINB1, RPS17, DUSP1, PRPS1, MRPS22, PPP2CA, SART3, NOXA1, ATP5MC3, AHDC1, CACNG8, AGPAT5, CAPRIN2, COX7A2L, SRGAP1, RPS10, COL12A1, OGT, ANKMY2, TUT1, WDR90, CASP2, ARHGEF26, ZNF736, MGST3, ANKLE2, IKZF4, BOK, TSPAN8, EDC4, HSBP1, DKK1, CELF1, CLK4, FAM120C, ZFP36L2, CDK19, DIDO1, MYCN, TMCO1, ARHGAP32, SRP9, DNASE1L2, ATOSA, NMD3, SLC12A7, RPL8, CPT1B, ATOX1, LITAF, PTGES3, FRAS1, CLK1, MUC1, PDCD10, ARID2, RPL28, MOGAT1, PFKFB3, PCCB, DAP, KNSTRN, KHNYN, NGRN, SETD2, NPIPB5, ZNF48, RAB8B, DGCR8, CYB5B, MPP3, ZNF234, RPL39, G6PC3, FNIP1, LAPTM4B, ARHGEF17, ERH, GIGYF1, PCNT, FDX1, RUVBL1, MSH5, AKAP9, NSD2, MYH14, ZKSCAN8, LACTB2, RIPOR3, RAB32, COX7C, DNAJB1, ILF2, RNF139, CRKL, GRIPAP1, YWHAZ, EGR1, CHCHD3, CHMP5, SEC16A, EEF1G, MDM4, GPATCH8, NUP214, TSPAN6, RND3, LTAP1, YKT6, GLO1, UBE2E1, CAD, PRELID1, CEP250, ZMYM2, STMN1, PDE7A, RHPN1, DNMBP, ARFIP1, NAXE, UBE2S, POC1A, MYBBP1A, ZNF530, TSPAN3, SCCPDH, BBS7, PGAM1, SRSF4, SEC61B, TMEM45A, AOC3, POLR1A, MGST1, MOK, CEP95, MAD2L1, PLEKHH2, RPS2, UBN2, SMC4, SSH1, NAB2, CEP192, CCNL2, ITGB4, ZC3H7A, LSG1, STEAP1, VDAC3, PSMB2, UBE2N, LPAR1, SLC26A6, BIRC5, ABCC3, NPAS2, MKI67, EIF4ENIF1, MAPK8IP3, UBC, PLXNB1, SUPT5H, BRD8, PAN2, RTCB, EMSY, FASTKD3, ARID1A, RIN1, GOLGA8A, LYZ, EIF3K, NEDD4L, WSB2, MTR, CDKN3, COPS2, TLN1, RPS27A, SELENOF, CEP350, ZBTB11, GTF2E2, SMG9, HSPE1, MNS1, GRB7, PRKCI, IGF2R, KDM5C, MZF1, NAA25, ARPC5, ZCCHC14, SPTBN5, BRD4, HNRNPC, MEOX2, RBM25, ZNF623, CRY2, FASTKD4, NOM1, ZNF236, SRCAP, SLC2A11, BUD13, EID1, CDK2AP1, CLIP1, RPL39L, SFPQ, ANKRD36, LRIG3, TRAM1, PARP14, PDIA6, ZNF395, CALML4, CRYZ, ACAP3, EIF3M, TJAP1, GAK, CHCHD6, PAPOLG, CCDC142, RASAL1, RPS20, ADK, LRCH4, COMMD6, SLC44A4, ATP5F1B, SGSM2, TENT4A, NOL8, RPS8, RPS3A, MAT2A, ACBD6, NUDT1, TELO2, SYNE1, TRIM16, KRT15, TRIM39, C21orf58, TXNDC5, UPF1, CLDN7, SUPT6H, MRPL1, KIF18B, RSL24D1, GFOD1, PHF13, VPS13A, PRIM2, USP42, AMOTL2, GNB2, MYL12A, VEGFA, PALM3, CREBZF, VSIR, ARFGAP1, KATNIP, ANKZF1, ZKSCAN4, FOSB, DOT1L, CITED2, SOX9, CHD1, MAN2C1, DGKD, WDR62, CCN1, TPRA1, CLIP4, GRSF1, SNX4, STARD13, COX5A, IL18BP, STRBP, REXO1, MIGA2, RPL4, GVQW3, SFSWAP, HECTD4, SS18L1, AOC2, WDR6, ADGRF4, PRSS53, THOC3, RAP1GAP, PIR, ATP9B, RBM5, ANP32A, PSMA1, RECQL4, MUC5AC, FGD4, TBC1D8, PLXNB2, CENPT, YJEFN3, HGS, CCDC57, E4F1, CCNF, ZNF621, NPHP3, MICALL2, ANKRD12, RPL15, CHMP2B, FOXK1, ERRFI1, ADAMTS15, CCDC66, CNIH4, TNRC6A, CHTF18, PRDM10, TEPSIN, TCERG1, RICTOR, DNHD1, RIGI, CCDC157, MIDEAS, RPL3, ZSCAN9, LAMA5, ATP5F1C, DAGLB, NAP1L1, IKBKB, GOLPH3, ZNF445, TYK2, RERE, UBAP2, URGCP, AKAP10, ATP5IF1, KLHL17, CCDC85B, KRIT1, PARL, TAF7, ATM, TALDO1, UCHL3, USP11, PDZD11, PLAGL2, EP300, AHNAK, NR2F2, CSK, CCDC93, WASHC4, KANSL1, IFIT5, DCUN1D2, CKLF, RSKR, NKTR, NPIPB3, TMEM59, EIF2S1, NDUFC2, CENPW, MSS51, CREBBP, SAT1, USP53, DYNC1H1, CUL7, BIRC6, OASL, USP21, UHRF2, STK11IP, PLRG1, CEP152, QRICH1, LONRF2, DARS1, COMMD10, TCP11L2, DBNDD1, GATAD2B, MYO18A, CSTF3, SLC6A6, RPRD1B, DOCK6, SACK1G, MRPL39, APTX, PRPF38B, SETD1B, RPL36AL, ADSL, LMO7, SHISA9, FRMD8, FN1, SESN1, ANKMY1, SDHD, PLGRKT, KIF22, IFIT1, CKS1B, SMARCC2, HMGXB4, CCAR2, CDC42, ACTR3, PLEKHH1, MDH1, MCTS1, PPIA, BOD1L1, PRDX6, CYP1A1, COPS8, RPL22L1, SRSF11, IFT172, CLCN6, NAV2, POLR2L, RPLP2, NPTX1, ACSF3, GCSH, CST6, UQCRH, PAQR6, CDAN1, SRRM1, RNF7, MNMIP1, ATP13A1, LETMD1, FUNDC2, PPP2R5B, ACIN1, PDHA1, SMG1, ZNF417, SPG7, ATP5PB, SRP14, GDE1, COL27A1, NAT9, COL18A1, DNTTIP2, KHDC4, CDH1, NINL, S100A6, SPATC1L, ERBB2, GLCCI1, FLNB, IST1, POGZ, RRBP1, MYLK2, FAM156B, RPLP1, UBAP2L, PABPC1L, IPO13, SEC24B, VKORC1, SSBP1, RCC2, CENATAC, CLK3, PLA2G6, ARVCF, IFT122, SNRNP27, MRPL3, THAP4, CD109, INTS2, FAM229A, METAP2, PPA1, IRAK2, STC2, GYG1, PPRC1, SBDS, ZNF202, RAB11A, GABRE, OLA1, PSMA4, NPM1, SMC1A, PHF12, SUCLG1, DMPK, MTCL1, NASP, UBE4B, PCF11, H2BC5, BTG1, NBEAL2, JRK, FHL2, CACNB1, NPC1, ZNF300, PGK1, CCNA2, TMED3, PRKAR2A, FHDC1, CD59, GRM5, SUB1, HTATIP2, CCDC9B, SETDB1, CIT, USP6, CMSS1, AKAP1, ZXDC, RASAL2, PGRMC1, CNOT7, IQGAP3, PNN, DMTF1, ANO9, THRAP3, RNF34, GOLGB1, C2CD3
